Paper: PMC8121831
Gene lists read by software from the paper's tables and supplementary files (Rummagene). Names were converted to human gene symbols, whatever the organism studied; row order is not kept.

Column: 41598_2021_89754_MOESM1_ESM.docx-2-Unnamed_0
Caption: EGR**1**  Supplementary Information
Genes (14): PELI1, RAMP3, EFNB2, PRKG1, THY1, ACKR3, GALNT2, ROBO1, CD59, AGT, GAS1, CAT, LPAR1, CDC14B

Column: 41598_2021_89754_MOESM1_ESM.docx-3-Genes
Caption: EGR**1**  Supplementary Information
Genes (34): CCR1, CAT, ALK, CD28, CCR10, ALS2, CDC14B, CCR3, CCR5, CD40, ADRB2, CCR4, CCR7, ACKR4, CCR6, ARHGEF10, ABTB3, CREG1, ANK2, ATP6V0D1, CLTC, CCNA1, CD59, CCR2, CCR9, COL6A1, AXL, CHI3L1, CD244, CCR8, AGT, ANXA3, BATF3, CCNE1

Column: 41598_2021_89754_MOESM1_ESM.docx-3-Genes_1
Caption: EGR**1**  Supplementary Information
Genes (34): GAS1, EFNB2, JAK2, GALNT2, ACKR3, CXCR3, CTSB, PLAAT1, FABP3, FGF18, FASLG, CTSS, FNTB, FTL, IL1RAP, IFNG, CXCR4, KIF3B, CYP26A1, GATA3, EGR1, IL13RA1, CTSC, CSF2, HPSE, HCK, CTLA4, CYBB, IFI30, HS6ST2, DMRT1, FPR1, GUCA2A, DNER

Column: 41598_2021_89754_MOESM1_ESM.docx-3-Genes_2
Caption: EGR**1**  Supplementary Information
Genes (31): KLRD1, PITPNA, NCAM1, PRKG1, ROBO1, KIR2DL1, PTHLH, PELI1, LILRB1, MSH6, PDXK, MYCN, PSAP, NR1H3, KIR2DL4, KIR2DS1, KIR2DS5, PCOLCE2, PLSCR1, KIR2DS2, S1PR3, RAMP3, LPAR1, KIR2DL2, NOTCH1, PERP, KLRC2, PRKCB, PRDX3, PDE4DIP, NLRP7

Column: 41598_2021_89754_MOESM1_ESM.docx-3-Genes_3
Caption: EGR**1**  Supplementary Information
Genes (30): TMOD1, SLC16A3, TMEM158, UBE2L6, TCN2, SPAST, SLC19A1, ZFYVE27, SLC19A2, SIRPA, SMOX, WARS1, STK3, SOD2, TIAM2, STAT1, SH2D1B, TUBB6, SNAP91, ZBTB17, TUBB2B, SLC7A7, TBX21, SMARCA2, TNFRSF8, WNT7B, THY1, TYR, SOX8, WNK1
